Paper: PMC9810751
Source: Rummagene, which extracts columns of genes from supplementary tables. Genes are given as human symbols even where the study used another organism, and not in the table's order.

Column: DataSheet1.docx-0-Antigen
Caption: Click here for additional data file
Genes (17): ANPEP, CD14, CD19, CD33, CD34, CD36, CD5, CD7, CD8A, FCGR1A, FUT4, ITGB3, KIT, MME, MPO, PTPRC, TFRC

Column: DataSheet1.docx-2-Gene_symbol
Caption: Click here for additional data file
Genes (5): ACTB, CD27, GAPDH, HAVCR2, LGALS9
